Gene lists read by software from the paper's tables and supplementary files (Rummagene). Names were converted to human gene symbols, whatever the organism studied; row order is not kept.

Genes (530): LPIN1, EIF2S1, NDRG1, PPP1R12C, OPTN, MAPK1, PPARG, NLRP3, CCN2, DNAJB2, MAN1B1, MMP9, PPP1R3B, INSR, PTX3, NOD2, RELA, CEBPA, CCDC47, IGFBP2, UBE2J2, BCL2L11, TNFRSF10B, DYSF, MAPK8, USP7, DIS3, NFKB1, FLOT1, RHBDD2, APAF1, HMOX1, GYS1, C6orf120, PPP1CC, PPP1R12A, KRAS, CUL1, DDRGK1, EEF2, TMUB1, THBS1, NOD1, CCDC88A, TRIB3, CREB3L3, CD36, PCSK6, IL6ST, DNAJB12, CHAC2, BCL2, VCP, PTPN1, HTRA1, GADD45A, XBP1, SEPTIN4, PON2, RAB1A, HIF1A, BIRC3, PTPA, NPTX1, FOS, TTF2, ADAMTS5, FAS, CAPN2, NR1H3, RASGRF2, UBE2G2, EZH2, CREBZF, PDIA3, CRELD2, UTS2, SERP2, ABCG2, ATP2A1, ERMP1, EIF2AK2, KLF4, NFYC, DYRK1B, CEBPB, BECN1, CTRC, FKBP9, MAN1C1, ERP27, SMN2, PROC, TRIM21, PSEN2, ATG10, PDIA4, SDF2L1, MSRB3, PFKFB3, GET4, IRS1, MAP1LC3B, TMTC4, HM13, TXNDC12, EPHX2, WFS1, PRDX1, UFC1, IL24, MARCHF6, PCK2, ERBB2, SLC39A14, SSB, EXOSC8, ABCG1, PPP1R15B, GORASP2, PHLDA1, SESN2, VAPB, BMP2, SQSTM1, DDIT3, HMGB1, GAA, TUBA1B, HNF1A, FLT1, UBQLN1, FOXO1, OS9, CAPN5, ALOX5, UBXN10, SNCA, TMX1, ZFAND2B, ATF6B, HTT, MAN1A1, CDK4, MANF, MCL1, BAD, CERT1, EDEM3, LCN2, NR1I2, HSPA5, NRBF2, THBS4, PARN, COL4A1, IFNG, AFF4, EIF2AK1, AGER, STT3B, BOK, PML, RAB6A, STK11, CFLAR, ZC3H12A, FCGR2B, MAPT, BAK1, ERAP1, RPN1, IL1B, GSK3B, HSPA8, ERO1A, SRI, KAT6B, BID, RNF103, PMAIP1, BAG6, BBC3, RAC1, RYR1, SEC16A, ABL1, SCD, DNAJC10, RTN4, FNDC5, PARP6, DNAJC3, EEF1A1, ITPR1, RPS10, CDK5RAP3, CYCS, EDEM2, RNF185, RASGRF1, ERCC6, POMT2, BZW1, NIBAN1, TRIM25, DERL1, PPP1R2, UBXN4, VEGFA, NPLOC4, PARP1, CASP8, TP53, MBTPS1, CXCL8, PTGS2, LPCAT3, SRC, EXOSC2, RETREG1, MAPK3, SOD1, KAT2A, ATP2A2, SLC35D4, PPP1R14C, HSP90B1, SVIP, FBXO2, SERINC3, NRAS, MAP2K1, RNFT2, EIF2B5, CTNNBIP1, DCP2, TOR1A, CREBRF, TNFRSF10A, UFD1, TLR2, TBL2, SELENOK, MTOR, ASNS, FBXO6, SGTA, EIF2B3, UBE4A, SELENOP, SOAT1, CTH, GDF15, UGGT1, PPARGC1A, RTN1, SEC63, BRSK2, NCK2, CEBPG, RTN3, STARD4, YIPF5, PRNP, MARCHF5, LDLR, FGFR4, EPM2A, TBK1, SLC8A1, BIRC2, UBA5, HSP90AA1, SERP1, SCAMP5, ESR1, EIF2AK3, RHBDD1, PPP1CB, TMED2, PPP1R13B, PPP1R3G, TFEB, BSCL2, NFYA, ANXA5, PSMD4, GRINA, CANX, DIABLO, PARP8, OLR1, EXOSC5, RPA1, CYB5R4, NFYB, SEL1L, SEC62, FICD, BCL2L1, CCND1, RCN1, ATP2A3, PARP16, OTUB1, RNF13, NOS3, TMCO1, CES2, DERL3, GH1, OPA1, EIF4B, ABCA7, FBXO44, PIK3R1, PRKAA1, RETREG3, RNF139, CASP4, TNFRSF1A, TSPYL5, MFN2, TMEM258, UBAC2, DNAJB9, KCNN4, TRAP1, TRIM13, ERN1, RNF121, TMEM33, ATXN3, NR1H2, CASP7, CCDC88B, CLU, NR3C1, EXOSC6, CDKN1A, RYR2, PPP2CB, CASP2, ERAP2, ERGIC3, SPARC, RNF175, CREB3, TXN, EXOSC1, CASP9, USP14, KEAP1, LRRK2, UBE4B, YWHAE, TUBB, HFE, LEP, PPT1, DYRK1A, APOL1, HNRNPA1, HSPA4, RNF5, FAM20C, JUN, SIRT1, EXOSC7, RRBP1, TRAM1, EXOSC3, CCL2, PIGBOS1, TRAF6, IGF1R, PPP1CA, APP, DAB2IP, NHLRC1, ATF6, TMTC3, FOXRED2, BAX, MAPK14, PIK3CG, HTRA2, CALHM1, TMBIM6, SGK1, PPARD, SREBF1, PPP1R7, TMUB2, SELENOS, ORMDL3, SGPP2, RCN3, PSMC6, BFAR, TNFSF10, EIF2AK4, PTPN2, SIGMAR1, EIF2A, UBXN6, TMED4, VDAC1, EIF4G1, AMFR, TRPM2, ATF3, IGF2BP2, FBXO27, PPP1R9A, NGLY1, AHR, SMURF1, DNAJB11, USP35, BRAF, ERLEC1, UBXN8, LYN, NELL2, DPAGT1, LACC1, ANGPT2, TGM2, ERP44, NDUFS4, CAMK2G, OSBPL5, EXOSC9, TUSC3, ATM, CTSB, NFE2L2, TNF, RPL11, JKAMP, PTGES3, ANKZF1, TMEM129, ARRB1, NEDD4L, RNFT1, EIF5A, MX1, HERPUD2, EDEM1, CREB3L2, IRS2, FAF2, MGAT5, FAM8A1, CD274, PPARA, ATF1, TMEM117, TLR4, PPP1R14B, HERPUD1, ECPAS, KHSRP, CREB1, AKT1, ARG1, HSPB1, PDIA5, USP22, USP13, STAT3, GBA1, CASP3, UBE2J1, TRPC3, QRICH1, FKRP, UGGT2, TRPV3, UFL1, PPP1R16B, ERLIN1, STIM1, TRAF2, IL10, CXCL1, AQP11, LMNA, CAV1, WDR77, BNIP1, PPP1R15A, MAP3K5, AURKA, SPTLC1, TMEM259, RIPK1, PPP1R3D, HSF1, PARK7, MAN1A2, CST3, SERPINA1, ALOX15, ERP29, PSEN1, SGF29, EDN1, RUNX3, PDIA6, VCAM1, YOD1, NOS2, COL4A3, GNAI1, PPP1R14A, SP1, ATF4, FAF1, ACLY, SLC37A4, RUNX1, ALB, AUP1, TMEM214, RCE1, NCK1
Column: HUMU-2026-3845963-s006.xlsx-Supplementary_Table_S5-Supplementary_Table_S5_SMR_analysis_results_for_endoplasmic_reticulum_stress-related_eQTL-GWAS_in_the_FinnGen_cohort; HUMU-2026-3845963-s006.xlsx-Supplementary_Table_S5-Unnamed_2

Genes (530): CEBPA, MGAT5, MX1, CES2, ATM, CCDC88A, PPARG, TRIM13, IRS1, SPTLC1, TUBB, PHLDA1, USP14, EXOSC2, EXOSC8, RPS10, ERAP2, EDEM2, NOD2, IGF1R, NR1I2, AUP1, BRAF, BCL2, ERO1A, PIK3R1, SRC, CAPN2, IRS2, XBP1, BAX, FNDC5, TMED4, RNF13, TMX1, RNF103, EXOSC3, OLR1, NFYB, GH1, TFEB, PPP1R9A, LYN, BCL2L11, USP35, SLC8A1, BAD, NRBF2, ALOX15, IFNG, CEBPG, DNAJC3, ANXA5, HTT, IL10, EIF2AK1, MBTPS1, SIGMAR1, SQSTM1, NFYA, ATP2A2, BSCL2, UFC1, TMEM258, CXCL1, CREBRF, CDK4, FBXO44, MARCHF6, SLC35D4, ERLIN1, CYCS, HSPB1, RTN1, TMTC4, MAN1B1, TUBA1B, TRAF2, PPP1R3G, C6orf120, LCN2, BCL2L1, NPTX1, QRICH1, EDEM3, TMCO1, TSPYL5, NR1H2, MSRB3, RNF185, EPHX2, RTN3, LACC1, UBE4B, CREB3, PIK3CG, RNF5, CLU, ECPAS, ABCA7, NDRG1, KRAS, DDIT3, PPP1R2, BMP2, PARK7, TMEM117, STIM1, TNFRSF1A, TRIM21, ABL1, STAT3, RPL11, HTRA1, PARP8, CCN2, EXOSC7, HSP90AA1, SERPINA1, MCL1, RNFT1, TRPM2, NOS2, SLC37A4, BIRC2, HSPA4, FOXO1, TMEM259, SREBF1, PPARGC1A, NIBAN1, APAF1, PRKAA1, OSBPL5, JUN, EIF2B3, SGPP2, FAF2, ATF6B, HIF1A, ERN1, HSPA8, UBXN6, COL4A1, IGF2BP2, FAM8A1, EEF2, RNF139, MAN1C1, GRINA, SPARC, GAA, KCNN4, MARCHF5, PPP1R7, IL6ST, EDN1, TRAF6, ATXN3, TMEM129, PSMD4, ZFAND2B, CXCL8, RETREG3, PPP1R14C, VCAM1, CREBZF, EIF4G1, DERL3, DYRK1A, CREB3L2, TOR1A, RAB6A, TBL2, CASP7, SDF2L1, DNAJB12, NR3C1, CST3, PSEN1, SGTA, THBS1, CAPN5, MAPT, FLT1, LPIN1, ERAP1, GNAI1, ATF6, KLF4, TMEM33, PDIA5, HTRA2, COL4A3, ALOX5, NEDD4L, CCDC47, MAN1A2, CASP3, TP53, GYS1, USP13, SOD1, PML, CD274, FOS, DYSF, RCN3, ADAMTS5, PPP2CB, ATF3, ARG1, INSR, MAPK8, MAP2K1, TUSC3, CAMK2G, RETREG1, PPP1CA, RUNX3, NRAS, PARP16, CASP2, UFD1, DIS3, TRAM1, MFN2, GET4, SEL1L, BAK1, ATP2A1, DPAGT1, EIF5A, SGF29, TNFSF10, PARN, CDKN1A, RASGRF1, MAPK3, UBE2J2, AFF4, TLR4, EIF2AK3, PCK2, SEC63, BID, TMED2, PPP1CB, PPP1R12C, TXN, STARD4, PDIA6, NR1H3, VDAC1, AMFR, AGER, FGFR4, YIPF5, CRELD2, GDF15, HERPUD1, OPTN, CYB5R4, MAP1LC3B, VEGFA, PCSK6, CTH, SSB, FOXRED2, CANX, FICD, PPP1R12A, BNIP1, PPP1CC, ITPR1, PTGES3, BIRC3, TGM2, BZW1, NCK2, HNRNPA1, EXOSC9, NCK1, RCE1, OPA1, SGK1, TMTC3, TNF, DDRGK1, DNAJB11, ACLY, FBXO6, PRNP, CTNNBIP1, CTSB, ERBB2, WFS1, ERLEC1, SELENOP, SELENOK, AHR, UBQLN1, JKAMP, SEC62, CUL1, CASP4, CCDC88B, IGFBP2, NPLOC4, APP, EEF1A1, PDIA4, SELENOS, ABCG2, TRAP1, TXNDC12, CALHM1, UBAC2, EZH2, KAT2A, SERP2, FBXO2, NOS3, FLOT1, PTPN1, APOL1, SVIP, USP7, ORMDL3, RTN4, AKT1, SCD, PPP1R13B, SOAT1, NFKB1, UTS2, RNFT2, PPT1, RAB1A, FAS, SESN2, TRPC3, SLC39A14, PPP1R3B, RUNX1, ATP2A3, FKRP, VAPB, UFL1, RHBDD2, PROC, DNAJB2, RRBP1, EIF2S1, PRDX1, EDEM1, PIGBOS1, EIF2AK2, ARRB1, LRRK2, GSK3B, TBK1, PPP1R15A, MAN1A1, NDUFS4, THBS4, FCGR2B, DNAJC10, GADD45A, MMP9, TLR2, RNF121, MAPK14, TRPV3, STT3B, DIABLO, SP1, DYRK1B, MTOR, PTGS2, CERT1, SERP1, FBXO27, NFE2L2, HERPUD2, RPN1, OTUB1, CFLAR, CD36, SRI, UBXN10, TMBIM6, TMEM214, PARP6, EXOSC5, HSF1, AQP11, NHLRC1, UGGT1, PPP1R3D, PPP1R14B, ANKZF1, UBE2G2, PARP1, BRSK2, HMOX1, RIPK1, RASGRF2, ATF4, IL24, ERMP1, LMNA, STK11, NGLY1, EIF4B, RPA1, RYR2, POMT2, UBXN4, HSP90B1, ERP27, BOK, ERP29, ESR1, AURKA, DCP2, ATG10, HFE, WDR77, CAV1, PPARA, GBA1, CTRC, MAP3K5, KEAP1, MAPK1, KHSRP, HSPA5, EXOSC6, NFYC, PTPN2, BFAR, IL1B, TRIB3, TMUB2, UGGT2, EIF2A, NLRP3, UBE4A, CCND1, PON2, BECN1, CCL2, EPM2A, HNF1A, UBA5, MANF, VCP, TTF2, PSEN2, GORASP2, FAF1, UBXN8, EIF2AK4, RHBDD1, TNFRSF10A, PPARD, ANGPT2, SMURF1, FKBP9, PPP1R15B, PPP1R14A, PTX3, KAT6B, DERL1, LDLR, HM13, ASNS, PPP1R16B, CHAC2, CDK5RAP3, OS9, SIRT1, DNAJB9, RAC1, CREB1, RCN1, SMN1, TMUB1, CASP9, ATF1, SCAMP5, LPCAT3, TNFRSF10B, ZC3H12A, RNF175, CREB3L3, EIF2B5, LEP, SEC16A, ERGIC3, DAB2IP, RYR1, USP22, EXOSC1, HMGB1, NOD1, SERINC3, PDIA3, ERP44, CEBPB, BBC3, ALB, RELA, PTPA, SEPTIN4, FAM20C, BAG6, ERCC6, PMAIP1, SNCA, NELL2, PFKFB3, PSMC6, ABCG1, UBE2J1, CASP8, YWHAE, YOD1, TRIM25
Column: HUMU-2026-3845963-s006.xlsx-Supplementary_Table_S5-Unnamed_22

Genes (531): CAPN5, HSP90B1, DDRGK1, HSPA5, UGGT1, SP1, UFC1, BBC3, RASGRF2, ERMP1, ANGPT2, MBTPS1, JKAMP, PMAIP1, OTUB1, PPP1R13B, ARG1, CYB5R4, PPARGC1A, ATF1, PPARG, CCL2, FAF2, ERGIC3, UBXN1, PPP1R14A, FAM20C, NFKB1, BAG6, ATG10, SPTLC1, CLU, EZH2, TMCO1, RHBDD2, CFLAR, USP14, UBXN6, IRS1, MARCHF5, UBE2J2, FAS, FKRP, RNF185, KAT2A, CUL1, CST3, EXOSC1, UGGT2, LMNA, PARP6, TRAF2, NDUFS4, ANXA5, APP, PPP2CB, CASP8, SNCA, PSMD4, MAPK8, CDK4, ERN1, ERBB2, LEP, ERO1A, ATP2A3, ATM, SEPTIN4, PROC, STT3B, EDEM3, PPP1R12C, RNF175, BID, CASP4, CXCL1, ATP2A2, RELA, UTS2, ORMDL3, FNDC5, MAN1B1, SEC63, ATP2A1, ALOX15, CCDC47, RAB1A, LPCAT3, SOAT1, TMUB2, STIM1, SELENOK, UBXN10, HTRA2, RAB6A, DYRK1B, IGF1R, PRKAA1, CCDC88A, BAX, C6orf120, RPS10, SPARC, DIABLO, SSB, PPARA, SLC39A14, FAF1, FKBP9, RIPK1, SGTA, NFYB, SREBF1, DERL1, ZFAND2B, NEDD4L, HSPA8, AGER, IL1B, NRBF2, IL6ST, TUBB, ABCG1, DNAJC10, RPN1, PPP1CC, PPP1R14B, PPP1R3D, PPP1R7, IGFBP2, PDIA4, GRINA, NPLOC4, EXOSC2, GAA, SLC37A4, MMP9, BCL2, TMX1, TMEM129, HIF1A, PPP1R14C, IGF2BP2, PARK7, EXOSC5, RNF121, BAD, ERLEC1, EXOSC8, PHLDA1, PPP1R9A, PFKFB3, MARCHF6, SQSTM1, KLF4, TGM2, ERAP1, USP7, PRDX1, YOD1, DPAGT1, CDK5RAP3, ATF3, MANF, PARN, PIK3R1, ZC3H12A, HTT, RRBP1, SRI, ABCG2, AHR, MSRB3, EPHX2, MAP1LC3B, UBA5, EIF4G1, OLR1, CANX, TSPYL5, SDF2L1, NR1I2, RCN3, NCK1, ATF6B, UBE2J1, RYR1, SGF29, SRC, CREB3L2, TNFRSF1A, ECPAS, EIF2S1, APAF1, HNRNPA1, FOXO1, LYN, NHLRC1, UBXN4, DERL3, EIF2AK4, BNIP1, BZW1, AFF4, PTPA, RYR2, TNFRSF10B, HSF1, CTRC, RNFT2, AMFR, NFYC, UBQLN1, ERP27, FICD, PTPN2, TMEM259, LPIN1, TRIB3, PDIA5, GH1, EXOSC7, CXCL8, EEF2, NDRG1, SIGMAR1, IL24, ATF4, STK11, PIK3CG, ALOX5, CREB3L3, RUNX1, GORASP2, OS9, LRRK2, AKT1, ERCC6, WDR77, YWHAE, CD36, MAPK14, TBK1, CYCS, TRIM25, TP53, SEL1L, LDLR, BMP2, EEF1A1, UFL1, PPP1R3G, DNAJB11, COL4A3, RNF139, APOL1, ACLY, NOD1, OSBPL5, MAP3K5, PSMC6, CES2, USP35, PARP16, TRAF6, DAB2IP, EIF2AK3, GNAI1, CREB3, PPP1R12A, UFD1, HMOX1, RNFT1, PTGES3, CREB1, PDIA6, SEC62, TUBA1B, SLC8A1, ERP44, TUSC3, USP22, EIF2B5, VAPB, FBXO44, TXNDC12, TLR4, PPP1R16B, PPT1, VEGFA, EIF5A, FOXRED2, LACC1, PPP1CA, SCD, STARD4, HSPB1, NLRP3, TNF, PIGBOS1, TMEM258, YIPF5, BCL2L11, PSEN1, RETREG3, EIF2AK1, NOS3, SVIP, MCL1, BCL2L1, OPTN, KAT6B, CEBPG, HMGB1, PPP1R3B, TNFSF10, ATXN3, SERINC3, NIBAN1, FCGR2B, PPP1R15B, TTF2, MAN1C1, MAPT, WFS1, PTGS2, TRPM2, SERP2, EPM2A, EIF2AK2, CHAC2, ABL1, CAV1, TMUB1, GBA1, EXOSC9, NELL2, UBE4A, TRAM1, CASP7, HTRA1, GYS1, BRSK2, SCAMP5, DYRK1A, BSCL2, ANKZF1, NR1H3, UBXN8, HERPUD2, BECN1, EIF2B3, EXOSC3, NFYA, PPARD, SERP1, NCK2, TMTC3, RNF103, TMBIM6, MAPK3, PML, TLR2, MGAT5, HSPA4, NOD2, IFNG, RASGRF1, TMTC4, VCAM1, QRICH1, BRAF, CAPN2, CTNNBIP1, DNAJC3, TRAP1, PARP1, THBS4, TMED2, KEAP1, BIRC3, CASP3, CERT1, INSR, PPP1R2, FAM8A1, STAT3, CALHM1, CCDC88B, NFE2L2, GET4, EDEM1, XBP1, ESR1, EIF2A, PTPN1, HM13, UBE4B, CREBRF, BAK1, RNF13, NPTX1, CDKN1A, FBXO27, GSK3B, EXOSC6, ERLIN1, MFN2, ARRB1, LCN2, OPA1, PPP1R15A, CREBZF, CAMK2G, PARP8, CEBPA, TMED4, CCND1, UBAC2, GADD45A, RTN3, SIRT1, DDIT3, TFEB, RCE1, ERP29, MAP2K1, PCK2, NRAS, SGPP2, SGK1, CASP9, FLT1, MX1, SELENOS, PPP1CB, FBXO2, KRAS, UBE2G2, CTSB, ERAP2, RTN1, MTOR, ALB, HFE, CRELD2, TRIM13, NR3C1, PCSK6, AUP1, BFAR, FGFR4, ABCA7, MAPK1, PRNP, IRS2, THBS1, ADAMTS5, MAN1A2, KHSRP, NGLY1, HNF1A, ITPR1, SOD1, MAN1A1, BOK, AQP11, FLOT1, RNF5, AURKA, TRIM21, TOR1A, SELENOP, FBXO6, RTN4, COL4A1, HSP90AA1, TMEM117, KCNN4, ATF6, RPA1, PDIA3, USP13, SMN2, TRPC3, RHBDD1, CCN2, PSEN2, TBL2, PTX3, DCP2, CASP2, NR1H2, SLC35D4, SERPINA1, RETREG1, HERPUD1, DNAJB9, TNFRSF10A, TXN, IL10, DNAJB2, EIF4B, TMEM214, TMEM33, PON2, SMURF1, BIRC2, CTH, POMT2, CD274, SEC16A, VDAC1, RPL11, EDN1, DYSF, JUN, SESN2, DIS3, RUNX3, ASNS, NOS2, CEBPB, VCP, TRPV3, RCN1, FOS, DNAJB12, RAC1, GDF15, EDEM2
Column: HUMU-2026-3845963-s006.xlsx-Supplementary_Table_S6-Supplementary_Table_S6_SMR_analysis_results_for_endoplasmic_reticulum_stress-related_eQTL-GWAS_in_the_UKB_C16_cohort; HUMU-2026-3845963-s006.xlsx-Supplementary_Table_S6-Unnamed_2; HUMU-2026-3845963-s006.xlsx-Supplementary_Table_S7-Supplementary_Table_S7_SMR_analysis_results_for_endoplasmic_reticulum_stress-related_eQTL-GWAS_in_the_UKB_1018_GC_cohort; HUMU-2026-3845963-s006.xlsx-Supplementary_Table_S7-Unnamed_2

Genes (531): CES2, KAT6B, APP, PPP1R14B, CAPN2, IL6ST, BNIP1, EPHX2, PDIA4, BFAR, BAG6, ANKZF1, MAN1A2, SMURF1, GAA, RNF13, FNDC5, RAC1, RTN4, JKAMP, TMEM129, EEF1A1, TMUB1, TMEM258, RNF103, FAM8A1, HSP90AA1, PCSK6, HSPA4, HSF1, TMCO1, CREBZF, LMNA, RHBDD1, PPP1CC, EEF2, FBXO27, SRC, EDEM1, ATXN3, SEL1L, FAF2, NCK1, IL24, BRAF, GORASP2, SGF29, BZW1, AFF4, FBXO6, HERPUD2, GYS1, SEPTIN4, ACLY, GNAI1, USP7, CREB3L2, PPP1R3B, RYR1, LACC1, ABCA7, EIF4G1, PDIA3, TFEB, EDEM2, OPA1, DIABLO, NOS2, VDAC1, NFE2L2, IGF1R, NOS3, IRS1, INSR, PPP1R3D, EZH2, SNCA, FAM20C, ATF4, FOXO1, ZC3H12A, CUL1, RNF175, PTPN2, UGGT1, IL10, RASGRF1, GADD45A, TRPC3, NGLY1, AUP1, MARCHF6, NPLOC4, SSB, UFC1, PARP8, PSEN1, APAF1, OLR1, DYRK1B, ATG10, ERMP1, ANXA5, CXCL1, ATF1, FCGR2B, LCN2, PPP1R2, QRICH1, KEAP1, HNF1A, CASP2, NOD1, THBS4, SELENOS, DNAJB9, RRBP1, CEBPG, TGM2, CHAC2, MCL1, XBP1, RTN1, RETREG1, NFYC, MAN1C1, NEDD4L, TNFRSF10A, SPTLC1, PPP1R14A, DNAJB12, PMAIP1, SLC8A1, ABL1, EIF2A, THBS1, EIF2B5, TRIM25, FBXO44, PON2, HIF1A, NPTX1, RHBDD2, MBTPS1, PPP1R12C, TRPV3, UFL1, MAN1A1, BBC3, DNAJC10, NLRP3, SGPP2, YOD1, CASP4, SESN2, TLR4, RIPK1, SOAT1, AKT1, YWHAE, ADAMTS5, RAB1A, KAT2A, GRINA, CREBRF, RCE1, RNF5, SMN1, ALOX15, TRAP1, EIF5A, CTH, CASP9, TMUB2, HSP90B1, NR3C1, TNFSF10, IGF2BP2, BIRC3, CAMK2G, EDEM3, TTF2, ERAP1, TRAM1, CCDC88A, OPTN, JUN, TUBA1B, STK11, TUBB, MAPK8, CRELD2, FOXRED2, ASNS, TMEM117, CDK4, DIS3, UBE2G2, AURKA, RTN3, RPN1, EIF2AK3, MARCHF5, MAN1B1, KLF4, CD274, IFNG, PPP1R3G, POMT2, ARRB1, MAPT, OSBPL5, ERP27, RYR2, SGTA, SPARC, CANX, PFKFB3, CEBPA, SREBF1, BSCL2, SIRT1, EPM2A, TNFRSF10B, HMOX1, UBXN4, MMP9, HTRA2, CREB1, EIF4B, PRNP, USP14, CREB3, LPIN1, TRPM2, FKRP, BAX, NELL2, SELENOK, GH1, PPP1R14C, IL1B, UFD1, PPARGC1A, CXCL8, SCD, IRS2, DPAGT1, PPP1R7, BMP2, RELA, EXOSC7, SRI, SERP2, DERL1, SERP1, UBXN8, UTS2, NFYB, STT3B, VAPB, UBQLN1, HFE, PSMD4, ERLEC1, HM13, PIK3CG, SGK1, SVIP, RNF121, RNF139, UBXN1, UBA5, CCND1, RUNX1, DNAJC3, HTT, CAPN5, KCNN4, FKBP9, PROC, TOR1A, LYN, FLT1, LPCAT3, DERL3, WDR77, SEC16A, EXOSC2, NFKB1, ERO1A, HERPUD1, PRDX1, MAPK14, OS9, EIF2S1, MAP3K5, TRIM21, RPA1, BCL2L1, ERGIC3, TMX1, PPP1CA, STAT3, CDKN1A, ATM, CCL2, ERBB2, RNFT1, ESR1, GET4, ABCG1, ARG1, YIPF5, RNF185, AQP11, CTNNBIP1, SOD1, COL4A3, PTGES3, OTUB1, LEP, WFS1, EXOSC1, NOD2, TXN, ERP29, DNAJB2, RCN1, PML, HNRNPA1, NR1I2, HSPB1, ERN1, EXOSC3, PARP6, EXOSC6, ERCC6, EDN1, NDRG1, PPP2CB, NR1H2, TP53, KHSRP, EIF2B3, MGAT5, FAS, DDRGK1, ALOX5, NDUFS4, NRAS, BAD, NR1H3, AMFR, FLOT1, GSK3B, CYB5R4, PHLDA1, ECPAS, UBE4B, PPP1R12A, BOK, VEGFA, TMED4, AHR, DYSF, HMGB1, TMTC4, SLC39A14, ATP2A1, SP1, UBE2J1, SIGMAR1, KRAS, RNFT2, ATP2A2, CEBPB, SLC35D4, PPP1R15A, CTSB, TRAF2, BCL2, TMEM33, BRSK2, STARD4, PTX3, HTRA1, PARN, ZFAND2B, FAF1, UBXN6, NHLRC1, PIK3R1, SCAMP5, ANGPT2, MANF, TMBIM6, TRIM13, DAB2IP, CST3, PPP1CB, TRAF6, SEC62, EXOSC9, RPL11, TBK1, PARP1, USP35, USP22, AGER, SDF2L1, EXOSC5, RAB6A, UBE4A, DDIT3, RETREG3, MX1, MAP2K1, TSPYL5, NFYA, EXOSC8, SEC63, CFLAR, ATF6B, MAPK1, TXNDC12, CAV1, ATP2A3, UBXN10, RUNX3, MAP1LC3B, CD36, SLC37A4, GBA1, TMEM214, BID, CCDC88B, PTGS2, VCAM1, LRRK2, MAPK3, CASP8, BAK1, DNAJB11, TMED2, ALB, PPARD, BIRC2, STIM1, COL4A1, CASP3, TRIB3, PDIA5, NCK2, FGFR4, LDLR, FICD, CTRC, PPT1, DYRK1A, ATF3, CCDC47, PIGBOS1, PPARG, IGFBP2, PARK7, UGGT2, BCL2L11, PPP1R15B, TNFRSF1A, PSEN2, TBL2, PTPN1, TMEM259, ERLIN1, PTPA, UBAC2, MSRB3, PRKAA1, PCK2, CERT1, HSPA8, PSMC6, CLU, NRBF2, TNF, TMTC3, TUSC3, CDK5RAP3, CALHM1, SERPINA1, PPP1R9A, ITPR1, MFN2, DCP2, CYCS, CREB3L3, ATF6, PPARA, FOS, PPP1R13B, UBE2J2, RPS10, SERINC3, ABCG2, TLR2, MTOR, PDIA6, SELENOP, FBXO2, PARP16, EIF2AK2, USP13, VCP, ERAP2, C6orf120, NIBAN1, RASGRF2, CASP7, RCN3, EIF2AK4, ERP44, CCN2, EIF2AK1, ORMDL3, APOL1, GDF15, PPP1R16B, HSPA5, BECN1, SQSTM1
Column: HUMU-2026-3845963-s006.xlsx-Supplementary_Table_S6-Unnamed_23; HUMU-2026-3845963-s006.xlsx-Supplementary_Table_S7-Unnamed_23

Genes (508): AMFR, TRIB3, PDIA6, IL22, EIF2B5, FAS, LCN2, UBXN10, ORMDL3, MAPT, RNF175, SCAMP5, SREBF1, UBA5, HTRA1, PARP8, IGF1R, UBXN8, MX1, DCP2, EIF2B3, SOCS3, MAP3K5, FBXO2, NPLOC4, UBXN1, NUPR1, HMOX1, CHAC1, CASP7, RNF103, SEC16A, GAA, EGR1, RNF139, PPP1R16B, BMP2, UBAC2, NOS2, TSPYL5, FICD, PCK2, TMEM33, CTSB, EPHX2, CUL1, ALK, EGFR, SRC, PPP1R14C, NGF, MYOC, TTC23L, PPP1CC, BAG6, FBXO6, OPTN, PSEN2, NOS3, SERINC3, PTPN2, OPA1, BBC3, PPP1R10, MAPK1, FKBP9, RNF13, HM13, CD36, EIF2AK3, NR4A1, NOD1, TBL2, TGM2, STC2, TMX1, UBE4B, HRC, PPP1R15B, ERLIN2, PON2, KRAS, RAC1, ATXN3, UGGT2, NCK2, CCDC88A, YOD1, IGF2BP2, PHLDA1, MARCKS, MAPK8, NELL2, PARP16, FLT1, KLF4, DDRGK1, HERPUD2, CEBPD, BSCL2, SREBF2, STUB1, NFYA, NLRP3, PCSK6, PARK7, EXOSC3, MUC5AC, TXNDC12, EIF2AK4, EDEM1, STARD4, SYVN1, RRBP1, ATF3, DNAJB11, THBS4, PML, OSBPL5, HMGB1, ABCA7, PPP1R9A, APAF1, FOS, HERPUD1, TRIM21, SIRT1, PPP1R3G, CAPN5, APOE, AGTR1, NPHS1, FKRP, PDX1, YY1, NFYB, CASP3, ANGPT2, TMTC4, PPARG, AGT, MATN3, C6orf120, APOB, CASP8, KLF15, AKT1, RYR2, TMEM117, CCL2, CRELD2, INHBE, ALOX5, CST3, TBK1, RPS27A, RIPK1, RHBDD1, FGF19, NFYC, EXOSC9, SEC63, SEC62, TMEM129, ITPR1, INSR, NR1I2, MSRB3, PPP1R3B, GADD45A, SRI, RCN1, GRINA, SOAT1, FUS, SQSTM1, PDIA5, IGFBP1, SGPP2, SESN2, PPP1R14A, HSPB1, TLR2, BRSK2, ABCG2, ABL1, COL4A3, NCK1, EXOSC8, CXCL1, NR1H2, BRAF, MET, CASP9, ABCG1, MFN2, TERT, ZC3H12A, CALR3, CAMK2B, HSP90AA1, BHMT, EPM2A, TMEM208, PSMD4, RUNX3, ATF1, GYS1, TMBIM6, PPT1, TMCO1, MANF, CCDC88B, APOA1, DERL3, ERG, USP13, TMED4, GPR37, RAB1A, APOL1, FNDC5, PPP1CB, HNF4A, FAM8A1, BAK1, AFF4, UFM1, IFNG, TRAM1, CDK4, SLC39A14, BCL2, CAV3, CREB3L1, ALOX15, SLC30A5, ERGIC3, PPARGC1A, NNAT, INS, ERCC6, PPP1R7, IL11, TMED2, CTRC, ARG1, PPP1R3E, PIK3R1, PPARD, ERP27, TRAP1, XBP1, CASP2, TRAF2, GTF2I, VAPB, OTUB1, SEL1L2, CREBZF, MMP13, HSPA8, FOXO1, PIK3R2, DNAJC3, ANKS4B, HAMP, USP14, FBXO17, P4HB, IL24, PDIA4, TRPM2, LEP, EIF2AK1, NFE2L2, MAN1C1, ULBP1, BAX, SLC38A2, DAB2IP, TUBB, UBE2G2, PPP1R3C, NOD2, GDNF, EEF1A1, NGLY1, CYP1A2, PTGS2, ERAP1, CAV1, HSF1, UBXN4, FBXO27, IL1B, ERN2, CALHM1, VDAC1, CREB3L3, MGAT5, STK11, SPARC, ACLY, BZW1, RPL11, HTRA2, STAT3, GRP, CFTR, EXOSC6, ELAVL4, ERMP1, ESR1, USP7, SVIP, CAMK2G, NR3C1, SLC37A4, SEC61B, SIGMAR1, SSB, TTF2, CTNNBIP1, TULP1, AGER, MAN1A2, PFKFB3, UBXN6, PSEN1, PARP6, COL2A1, MAPK3, MAN1A1, TNFSF10, ERBB2, CEBPA, SLC35D4, MMP9, PCSK9, AQP11, FLOT1, PRKAA2, HNF1A, IRS1, NCCRP1, YAP1, MAP1LC3B, TNFRSF10A, CHAC2, IRS2, CDKN1A, AHR, RPL5, CHRM3, RASGRF2, PPP1R1A, VCP, LACC1, NFKB1, STIM1, TLR4, ADAMTS5, PPARA, RASGRF1, DNAJB12, UFL1, SDF2L1, CEBPB, ATG10, CDK5RAP3, NPTX1, GORASP2, GH1, CCND1, BOK, RNFT2, RUNX1, NRBF2, COL4A1, EXOSC7, THBS1, AGR3, KCNN4, CEBPG, EIF2AK2, FBXO44, FGFR4, FOXRED2, RNF5, PRDX1, KAT6B, PMAIP1, TMEM67, USP22, KEAP1, SERP2, LPIN1, ATM, ADIPOQ, LYN, SERPINA1, OS9, UTS2, PDIA2, FGF21, VCAM1, E2F1, CREB3L2, NDRG1, TRPC3, GDF15, POMT2, EDN1, RPA1, CREB3, PRNP, MAN1B1, DYRK1B, CASP12, STT3B, DNAJC12, PPP1R13B, EDEM3, UBE2J2, TRPV3, NR1H3, CFLAR, CLU, MTOR, BIRC2, RTN1, ATF6, AGR2, NEDD4L, DERL1, CAPN2, TFEB, SNCA, PPP1CA, SGK1, PPP2CB, IGFBP2, PPP1R15A, TUSC3, BCL2L1, FAM20C, PARN, ATF6B, VEGFA, SCD, SGTA, HTT, WFS1, MAP2K1, SNCG, RPN1, RNF183, TRPA1, RYR1, IL10, TNFRSF1A, IFI6, BHLHA15, LMNA, BCL2L11, LDLR, CANX, IGF1, ERN1, RTN4, RNF186, ATP2A3, NOX4, PARP1, SAA1, EIF2A, NHLRC1, SLC8A1, MCL1, ERLIN1, BNIP1, JUN, PPP1R12C, DYSF, ARRB1, GNAI1, ATP2A1, INS-IGF2, EIF4G1, MBTPS1, OLR1, GET4, PROC, ANXA5, CD274, USP35, CYP2C19, HSPA5, CCDC47, UBE4A, TGFB1, TNF, RCN3, EZH2, PRMT1, RHBDD2, HNRNPA1
Column: HUMU-2026-3845963-s006.xlsx-Supplementary_Table_S8-Unnamed_22; HUMU-2026-3845963-s006.xlsx-Supplementary_Table_S9-Unnamed_23; HUMU-2026-3845963-s006.xlsx-Supplementary_Table_S10-Unnamed_23

Genes (143): SERPINA1, TGFB1, MAN1A2, NFKB1, CDC27, EPHX2, PTX3, VEGFA, S100A16, GORASP2, YOD1, CXCL1, SOD1, GRP, CASP3, COL4A1, NELL2, MMP9, PON2, AMFR, CRELD2, BRSK2, ABL1, VCAM1, CHAC2, AGT, TNFRSF1A, PDIA4, EIF2AK2, FAP, CCN1, CTSB, IGF1R, FABP4, EDN1, CASP7, NPTX1, CLGN, ARG1, CTRC, YAP1, UBXN1, TP53, TNFSF10, NOS3, CASP8, FAS, COL2A1, MATN3, GPR37, SEL1L, CLU, ATXN3, BCL2, TNFRSF10B, IGFBP2, GDF15, HRC, MMP13, NPHS1, ERP44, TTR, CDKN1A, SNCG, ANGPT2, UMOD, ERBB2, PDIA3, HSPB1, ANXA5, AGER, FGFR4, TNFRSF10A, SFTPA2, TNF, IL10, CXCL8, CD274, ADIPOQ, MYOC, ERN1, PCSK9, CD36, MSTN, IFNG, P4HB, MET, TRIM21, TXN, APOE, TLR4, RAB6A, CASP9, LCN2, CCN2, SNCA, PPP1R14D, MAP2K1, PRDX1, PARP1, FOXO1, ITPR1, THBS4, IL6ST, PDIA5, AGR2, APOA1, CEBPB, EIF2AK3, OLR1, PPP1R14A, SLC39A14, LDLR, STC2, TGM2, CCL2, SPARC, SPTLC1, SELENOP, TTF2, EIF4B, CDNF, EGFR, HYOU1, HSPA1A, CST3, HMOX1, IGFBP1, CERT1, IL22, APP, TRIM25, MANF, FCGR2B, BID, PARK7, TRAF2, PROC, GDNF, CES2, NOS2, APOL1, FGF21
Column: HUMU-2026-3845963-s006.xlsx-Supplementary_Table_S11-Supplementary_Table_S11_SMR_analysis_results_for_endoplasmic_reticulum_stress-related_pQTL-GWAS_in_the_FinnGen_cohort; HUMU-2026-3845963-s006.xlsx-Supplementary_Table_S11-Unnamed_2; HUMU-2026-3845963-s006.xlsx-Supplementary_Table_S11-Unnamed_22

Genes (144): FAS, MANF, PTX3, VCAM1, OLR1, NELL2, FGF21, PDIA4, ERN1, CASP9, SFTPA2, CXCL8, BRSK2, ANXA5, VEGFA, CTSB, GDNF, CCN2, ERBB2, NPTX1, SPARC, AMFR, YOD1, CCL2, IFNG, COL2A1, CCN1, TGM2, NFKB1, BID, FLT1, ITPR1, UMOD, FGFR4, TXN, CXCL1, NOS2, TNFRSF1A, CLGN, EDN1, APOL1, LCN2, MYOC, CLU, SELENOP, UBXN1, PARP1, PPP1R14A, CDC27, GORASP2, IGFBP1, MSTN, AGER, ABL1, CHAC2, HMOX1, GRP, CRELD2, CEBPB, APOA1, TNFRSF10A, CD36, IL6ST, SNCG, HSPB1, TGFB1, SNCA, TRIM25, EIF2AK2, EGFR, TTF2, GDF15, TLR4, PDIA5, PCSK9, CTRC, ANGPT2, APOE, CERT1, GPR37, AGT, PPP1R14D, SLC39A14, COL4A1, MATN3, MAP2K1, EIF4B, SPTLC1, CDKN1A, SOD1, FOXO1, PARK7, MAN1A2, IL22, HYOU1, HSPA1A, CASP8, TTR, P4HB, IGF1R, CASP3, CD274, CST3, TNFSF10, PON2, TNF, EPHX2, ERP44, SEL1L, S100A16, RAB6A, BCL2, THBS4, MMP9, TRAF2, TP53, AGR2, FAP, YAP1, CES2, PDIA3, MMP13, MET, TNFRSF10B, IGFBP2, LDLR, ADIPOQ, SERPINA1, PROC, IL10, CASP7, STC2, TRIM21, PRDX1, FCGR2B, APP, ATXN3, ARG1, NPHS1, FABP4, HRC, EIF2AK3, CDNF, NOS3
Column: HUMU-2026-3845963-s006.xlsx-Supplementary_Table_S12-Supplementary_Table_S12_SMR_analysis_results_for_endoplasmic_reticulum_stress-related_pQTL-GWAS_in_the_UKB_C16_cohort; HUMU-2026-3845963-s006.xlsx-Supplementary_Table_S12-Unnamed_2; HUMU-2026-3845963-s006.xlsx-Supplementary_Table_S12-Unnamed_23; HUMU-2026-3845963-s006.xlsx-Supplementary_Table_S13-Supplementary_Table_S13_SMR_analysis_results_for_endoplasmic_reticulum_stress-related_pQTL-GWAS_in_the_UKB_1018_GC_cohort; HUMU-2026-3845963-s006.xlsx-Supplementary_Table_S13-Unnamed_2; and 1 more

Genes (373): EEF1A1, USP22, TBK1, ARRB1, EZH2, ATF1, LYN, USP35, SLC8A1, SGK1, SREBF2, RPL5, TTC23L, MSRB3, ERBB2, TMED4, TSPYL5, TNFRSF10A, PPP1R7, IL1B, EIF4G1, PPP1R9A, PSMD4, TGFB1, SEC62, LPIN1, APOL1, NDRG1, MAPK8, PFKFB3, MX1, EPHX2, PMAIP1, SLC35D4, SNCA, TMEM208, RTN4, MGAT5, PPP1R10, RPL11, JUN, STUB1, CRELD2, EIF2B3, EXOSC6, GRINA, PDIA5, TRPM2, INHBE, SOAT1, AKT1, MAPK1, APOE, ITPR1, PDIA6, IL10, TGM2, ORMDL3, YY1, CCL2, MMP9, CREBZF, PPP1R15A, FUS, PPP1R15B, RUNX1, SPARC, CREB3L3, DERL3, PPP1CA, USP7, LDLR, IFI6, EDN1, DAB2IP, ADAMTS5, EXOSC3, KEAP1, NHLRC1, BCL2L11, BRAF, BAG6, CD274, IRS2, PIK3R1, XBP1, CHAC1, PSEN1, MAPT, DCP2, PARN, RNF13, DDRGK1, MAP1LC3B, OSBPL5, PPP1R16B, PPP1R3G, VEGFA, BAX, CCDC88A, ABCG2, CDKN1A, SLC37A4, BCL2, PCSK6, CDK4, ERCC6, TBL2, SQSTM1, NFE2L2, SRC, RPS27A, PTPN2, TUSC3, ERG, CDK5RAP3, P4HB, NR3C1, TTF2, INSR, PARK7, NOS2, TNFRSF1A, LMNA, SNCG, IGF1R, CAPN5, TRIM21, CD36, MCL1, HTRA2, ERN1, OPA1, ERGIC3, PRMT1, NR4A1, OS9, EXOSC7, HERPUD1, FLOT1, COL4A3, UFM1, OLR1, NPLOC4, PPP1R3B, AQP11, MAP2K1, CUL1, APOA1, PPP1CB, HNRNPA1, EIF2AK2, PPARGC1A, FLT1, DERL1, CASP9, PPARG, NFKB1, CREB3, FKRP, RIPK1, GNAI1, UFL1, BOK, VDAC1, RAB1A, PPARA, RHBDD1, MBTPS1, BNIP1, NOD1, MFN2, IFNG, TRIB3, ANGPT2, ZC3H12A, HNF1A, TNFSF10, EGR1, STARD4, TMBIM6, MANF, ERP27, TRAM1, PSEN2, STIM1, NEDD4L, DYRK1B, RPA1, PPP1R14C, SCD, PPP1R12C, HSP90AA1, PPP1R3E, RPN1, ATF3, SIRT1, TLR2, EXOSC8, MTOR, TERT, NOD2, PPARD, ANXA5, TMEM117, IRS1, SCAMP5, CXCL1, SYVN1, KAT6B, NELL2, BBC3, SLC30A5, FAS, ERAP1, GADD45A, NCK1, TRAF2, RRBP1, E2F1, SEC16A, STK11, CAMK2G, IL24, ABCG1, NR1H2, PDIA4, BZW1, POMT2, FGFR4, RAC1, NLRP3, CEBPG, PCK2, ALK, HSPA5, DYSF, ARG1, TMX1, SESN2, GYS1, CTSB, RUNX3, CTRC, EIF2AK3, NUPR1, NR1I2, CHRM3, TUBB, SERPINA1, CCDC88B, PTGS2, CEBPB, UBA5, PROC, PARP1, BMP2, HSPA8, HMGB1, RYR1, GH1, EIF2AK1, PPT1, BSCL2, TRAP1, GAA, SLC39A14, RCN1, TNF, CANX, CAPN2, RTN1, NFYB, NPTX1, HTRA1, CTNNBIP1, STAT3, BCL2L1, FBXO6, WFS1, CFLAR, SEC63, EIF2AK4, FAM20C, TRPV3, FOXO1, KCNN4, PPP1R14A, NR1H3, CREB3L2, AHR, NCK2, TLR4, PHLDA1, MAPK3, SIGMAR1, HTT, EXOSC9, PON2, LCN2, CALHM1, HMOX1, DNAJB11, IGFBP2, UTS2, C6orf120, SSB, APAF1, DNAJC3, ABL1, AGER, KLF4, CEBPA, CASP2, MAP3K5, CASP8, SDF2L1, CASP3, TFEB, RYR2, THBS4, NFYA, CST3, ATF6, NNAT, ATF6B, NOS3, CEBPD, EIF2B5, PPP1R13B, GDF15, FNDC5, KRAS, SREBF1, PPP1CC, BAK1, IGF2BP2, THBS1, ACLY, CASP7, LEP, PRDX1, SGPP2, COL4A1, IGF1, ESR1, BIRC2, FOS, HSF1, TRPC3, PRNP, VCAM1, ERLIN2, OTUB1, TMEM33, TXNDC12, ATP2A3, CLU, OPTN, HERPUD2, GORASP2, SLC38A2, FKBP9, EPM2A, HSPB1, CHAC2, FICD, NFYC, LACC1, BRSK2, SOCS3, SRI, EIF2A
Column: HUMU-2026-3845963-s006.xlsx-Supplementary_Table_S14-Unnamed_4; HUMU-2026-3845963-s006.xlsx-Supplementary_Table_S14-Unnamed_6; HUMU-2026-3845963-s006.xlsx-Supplementary_Table_S14-Unnamed_26; HUMU-2026-3845963-s006.xlsx-Supplementary_Table_S14-Unnamed_27

Genes (71): RPN1, TTF2, EIF5A, TMED4, SEC16A, TMTC3, AGER, BNIP1, PARK7, TMEM259, EIF4B, OSBPL5, PDIA2, LPIN1, TOR1A, PPP1R14B, FKRP, NFYA, NR1H2, APAF1, SRI, HFE, EPHX2, USP22, FAS, RIPK1, EIF2AK4, ERAP2, NPLOC4, CASP7, CASP8, TRPV3, PPP1R14A, RPA1, RCN1, CTSB, PPT1, TBL2, CRELD2, FLOT1, BSCL2, SGF29, ERN1, TSPYL5, AGT, TMX1, EIF2A, PPP1CB, NOS2, RTN4, TRAP1, BAK1, ATF6B, PPP1R3B, SMN2, ANKS4B, GAA, BZW1, TRPM2, SCAMP5, DCP2, EXOSC6, CANX, ERAP1, CASP9, SLC37A4, TNFRSF10A, BOK, QRICH1, NELL2, PDIA5
Column: HUMU-2026-3845963-s006.xlsx-Supplementary_Table_S12-Supplementary_Table_S12_Association_of_tissue-specific_gene_expression_with_stomach_cancer

Genes (71): TMX1, SGF29, NOS2, PPP1R3B, EIF4B, BZW1, CASP9, BOK, EPHX2, HFE, CASP8, AGER, TRPM2, OSBPL5, PPP1R14B, ERAP1, RIPK1, QRICH1, DCP2, USP22, FLOT1, TRAP1, RTN4, TBL2, PDIA2, NFYA, TMED4, TMEM259, GAA, EIF2A, NR1H2, AGT, LPIN1, PPP1CB, ERN1, SMN1, PDIA5, BAK1, ERAP2, SEC16A, TSPYL5, TNFRSF10A, CANX, RPA1, SRI, APAF1, TRPV3, CTSB, EIF2AK4, BNIP1, SCAMP5, TMTC3, BSCL2, NELL2, SLC37A4, EIF5A, RCN1, ATF6B, NPLOC4, EXOSC6, CASP7, PARK7, FKRP, FAS, PPT1, ANKS4B, RPN1, TOR1A, PPP1R14A, TTF2, CRELD2
Column: HUMU-2026-3845963-s006.xlsx-Supplementary_Table_S12-Unnamed_22

Paper: PMC13714348 (part 2 of 3)
